Paper: PMC10984941
Gene lists read by software from the paper's tables and supplementary files (Rummagene). Names were converted to human gene symbols, whatever the organism studied; row order is not kept.

Column: 41467_2024_Article_47178.nxml-Table_1-Gene; 41467_2024_47178_MOESM4_ESM.xlsx-S4-Unnamed_2; 41467_2024_47178_MOESM4_ESM.xlsx-S7-Data_S7; 41467_2024_47178_MOESM4_ESM.xlsx-S9-Data_S9; 41467_2024_47178_MOESM4_ESM.xlsx-S13-Multiplicative_interaction_between_PRSGW_category_and_rare_coding_variant_carrier_status_for_VTE; and 2 more
Genes (6): PHPT1, PROC, PROS1, SERPINC1, SRSF6, STAB2

Column: 41467_2024_Article_47178.nxml-Table_2-Gene
Genes (12): ABO, CGN, CYP4V2, F5, FGA, KLKB1, KNG1, MAP3K2, PLCG2, PROCR, SLC44A2, VWF

Column: 41467_2024_47178_MOESM4_ESM.xlsx-S5-Unnamed_2
Genes (39): AKAP6, AQP8, BRI3, CD274, CENPF, CFAP157, CFAP96, DDX43, EDEM1, FGG, FOXN2, KCNK16, LAMP5, LEKR1, LRRC37A2, LYRM1, MAP2K4, MIX23, MRPS35, MYO7B, NCF4, NEK1, OR3A2, PCDHGB5, PFKM, PHPT1, POC1B, PROC, PROS1, PTGER3, PTPRF, RELN, SERPINC1, SLC51B, SRSF6, STAB2, TRIB2, USP26, ZNF526

Column: 41467_2024_47178_MOESM4_ESM.xlsx-S6-Unnamed_2
Genes (18): AHCY, ANGPTL8, APEH, APOBEC4, ARHGAP11A, FNBP1L, GNA14, IL10RB, LACRT, NGDN, PHPT1, PROC, PROS1, SLC29A4, STAB2, TRIM7, VIPR2, XPNPEP2

Column: 41467_2024_47178_MOESM4_ESM.xlsx-S16-Survival_association_between_identified_coding_variant_genes_and_incident_VTE; 41467_2024_47178_MOESM4_ESM.xlsx-S20-Unnamed_2
Genes (18): ABO, CGN, CYP4V2, F5, FGA, KLKB1, KNG1, MAP3K2, PHPT1, PLCG2, PROC, PROCR, PROS1, SERPINC1, SLC44A2, SRSF6, STAB2, VWF
